Paper: PMC5872180
Gene lists read by software from the paper's tables and supplementary files (Rummagene). Names were converted to human gene symbols, whatever the organism studied; row order is not kept.

Column: medsci-06-00023.nxml--Gene_Information
Caption: qualitative differential gene expression (corrected p-values < 0.05; FDR) in one or two GSEs (**Table 1**)  Centrality values (degree and betweenness) for each node (gene/protein) within the stem cell pluripotency (map04550) and calcium signaling (map04020) interaction network model (“STEMCa” network). Differentially expressed genes within these members are listed. Centralities over the thresholds with values above one standard deviation of the mean (+1 SD) are in bold. Corrected p-values < 0.05 are considered significant for differentially expressed genes. Nodes identified as nonhub-bottlenecks (NH-Bs) and hub-bottlenecks (HBs) (based on degree and betweenness centralities), with values above +1 SD of the mean are represented as NH-Bs and HBs, respectively. “ST”, “Ca”, and “CON” represent “stem cell pluripotency”, “calcium signaling”, and “connector”, respectively. NH-Bs and HBs differentially expressed in at least two analyzed GSEs are in gray color. Only one gene (PTPN11, NH-B) was differentially expressed (upregulated) in the three analyzed GSEs. Table sorted by alphabetical order of gene symbolGene SymbolAKT1CALM1CTNNB1EGFRESR1GABRR1GNAQGSK3BGSTP1HDAC1IGF1ITPR3JUNMAPK1MAPK14MAPK3MYCNCOR1PIK3R1PPP1CCPRKACAPRKCAPTPN11SMAD2SMAD3SMAD4TCF3MeanSD1 SD
Genes (27): GABRR1 NCOR1 ESR1 GNAQ PPP1CC CALM1 GSTP1 MYC SMAD4 TCF3 EGFR JUN PIK3R1 PRKCA CTNNB1 MAPK3 MAPK1 ITPR3 IGF1 AKT1 SMAD2 GSK3B PTPN11 MAPK14 SMAD3 PRKACA HDAC1
